Paper: PMC5797819
Source: Rummagene, which extracts columns of genes from supplementary tables. Genes are given as human symbols even where the study used another organism, and not in the table's order.

Column: CAS-109-308-s005.xlsx-core_genes-Table_S5_Gene_symbols_and_EntrezGene_ID_of_core_genes
Caption: 4 independent sets of lung SCC microarray data (SCC_GSE19188,18 SCC_GSE8894,15 SCC_GSE4573,19 and SCC_GSE1481420) (Table **S3**)  Click here for additional data file
Genes (63): TRAIP, GINS2, FIRRM, POC1A, TOP2A, OIP5, MYBL2, SPAG5, ASPM, PTTG1, NSD2, WDHD1, PIF1, CENPF, TTK, MAD2L1, EZH2, NUF2, DLGAP5, RFC5, MCM2, NEK2, TTF2, KIFC1, CKAP5, BIRC5, EXO1, CKAP2L, CCNA2, TPX2, KNTC1, E2F7, CDCA8, CDC20, NCAPH, PIMREG, KIF20A, KIF20B, ERCC6L, ATAD2, KIF15, HELLS, CHAF1B, CDC25A, RFC4, KIF4A, CHAF1A, NCAPD2, ZWINT, BUB1B, STMN1, FANCI, TIMELESS, TEDC2, KIF11, PRC1, CDC25C, CCNB2, MELK, CHEK1, SACK1D, KIF14, CDT1

Column: CAS-109-308-s003.xlsx-genes_in_PTN1-Unnamed_1
Caption: during lung development; these 213 genes are called PTN1 genes in this study (Table **S1**)  Click here for additional data file
Genes (204): IGF2BP2, IGDCC3, PAQR9, ZNF775, PIMREG, GCAT, BUB1B, RNFT2, MSH6, SLC25A13, ARID3A, PPAT, ZNF695, PHGDH, KIF15, RUMY4, NME4, FSCN1, IGSF9, CHTF18, KNTC1, PAICS, BIRC5, CDH2, WDHD1, XPO1, NUDT11, NT5DC2, ELAVL4, CEP250, DENND5B, PRMT1, H2BC5, MELK, KIF4A, HMGA2, ERCC6L, MCM2, NCBP1, CCNA2, FZD2, KIF11, JARID2, R3HDM1, FANCG, SOX2, IGF2BP1, HMGB3, EPHB1, CDT1, LRP4, MED28, MYBL2, EME1, CYP26A1, PIF1, SFXN1, NIPSNAP1, NSD2, DPPA4, CDCA8, TEX10, H4C4, INPP5F, HMGA1, FANCD2, HELLS, ZWINT, TRAIP, KIF20A, RECQL4, KIFC1, PYCR1, ISL1, RFC5, BEX1, ASPM, MARCKSL1, SF3B3, MACROH2A2, CENPVL1, ATAD2, CHEK1, PSAT1, DRAXIN, TUBB2B, CENPF, COCH, NCAPH, MLLT11, MAGEL2, CDC25A, MSH2, CPSF3, ZNF286A, TCF3, KIF20B, TRIM28, IGF2, HMMR, ZNF232, TOP2A, KCNQ2, WASF1, ZRANB3, MAGED1, APEX1, DLEU7, OIP5, STMN1, TIMELESS, KIF22, FOXRED2, COL9A1, FAM216A, ALDH7A1, RFC4, HBZ, PRDX2, MRPS27, TTF2, GINS2, WNK3, LEF1, NEK2, CDC25C, IL17RD, CHAF1A, EZH2, TTLL4, KDM1A, SMC4, SALL4, BOD1L2, PTTG2, LIG1, COL2A1, H1-5, CHAF1B, FANCI, CDC20, GJC1, IGF2BP3, PKMYT1, CCNB2, HDAC2, TTYH1, DLGAP5, MMS22L, GPC2, DNMT3B, ACTR3B, SPDL1, FIRRM, PPT2, KIF2A, LIX1, HROB, PHF21B, DLL3, TCF12, PLAAT1, EPB41, NUDT10, DNA2, SACK1D, POC1A, XPO5, ELOVL6, PTTG1, MAD2L1, PRC1, HAUS6, TEDC2, HBE1, SPAG5, NUF2, PDXP, NCAPD2, DHRS13, EXO1, CKAP2L, KIF14, PTOV1, TPX2, TLN2, TDP1, PELP1, CKAP5, OGDHL, ZC3H8, CLGN, E2F7, AGBL5, WDCP, MDK, H1-1, SMC2, ZKSCAN2, PFN2, ECT2, NNAT, TMEFF1, TTK
